Paper: PMC4780757
Gene lists read by software from the paper's tables and supplementary files (Rummagene). Names were converted to human gene symbols, whatever the organism studied; row order is not kept.

Column: v1.xml-Table_3-Unnamed_1
Genes (18): ACE ALMS1 BTN2A1 CLSTN2 F13A1 FFAR4 GC GRID1 LAMB4 LEPR MBL2 MC1R SEMA3A SNCA TGFB1 TMTC2 ZFAT ZNF827
